Paper: PMC10301747
Source: Rummagene, which extracts columns of genes from supplementary tables. Genes are given as human symbols even where the study used another organism, and not in the table's order.

Column: Image1.pdf-0-IGFBP3
Caption: Click here for additional data file
Genes (29): ANOS1, LGI3, LTBP4, LAMA2, LTBP3, LGI1, KCP, LTBP2, LAMC3, LAMB3, IGFBP6, LAMA3, IGSF10, LAMA5, IGFBP4, LRG1, LGI4, LAMB1, LGI2, LAMC2, LAMB2, LAMA4, IGFBPL1, LTBP1, LAMA1, LAMB4, IGFBP7, LAMC1, IGFBP5

Column: Image1.pdf-1-MFAP1
Caption: Click here for additional data file
Genes (19): NDNF, NTN4, MFAP2, NID1, NPNT, MGP, MMRN2, NTN1, NELL2, MFAP4, NTN5, MMRN1, MFAP5, MFGE8, MXRA5, NELL1, NTN3, NID2, MFAP3

Column: Image1.pdf-2-COL4A4
Caption: Click here for additional data file
Genes (30): COL6A6, EPYC, COL6A5, COL9A3, ESM1, COL4A6, COL5A2, COL5A1, COL8A2, COL4A5, COL8A1, COL6A3, ASPN, DCN, COL9A1, HAPLN1, COL6A2, ACAN, HAPLN4, BGN, BCAN, HAPLN3, COL7A1, FMOD, COL6A1, CHADL, CHAD, HAPLN2, COL9A2, COL5A3

Column: Image1.pdf-3-ANXA2
Caption: Click here for additional data file
Genes (24): ANXA7, C1QTNF3, C1QTNF7, C1QA, ANXA8, ANXA5, C1QTNF1, C1QC, C1QL2, C1QL4, C1QTNF9, C1QTNF6, C1QTNF8, C1QL3, C1QL1, ANXA4, ANXA8L1, ANXA3, C1QB, C1QTNF2, C1QTNF5, ANXA6, ANXA9, C1QTNF4

Column: Image1.pdf-4-CLEC10A
Caption: Click here for additional data file
Genes (48): CLEC3A, GPC5, COLEC11, CLEC4F, FREM3, CLEC5A, CLEC6A, CLEC7A, FREM2, CLEC12A, CLEC19A, COLEC12, CLEC4M, CLEC11A, EMCN, CSPG4, FCN3, CLEC4E, GPC2, FCN2, CLEC2A, FREM1, CLEC2D, GPC3, CLEC4G, CLEC1A, CLEC1B, CLEC18A, FCN1, CLEC18B, CLEC4A, CLEC14A, CLEC17A, CLEC2B, GPC1, CLEC12B, CLEC2L, ELFN2, CLEC18C, CLEC4D, ELFN1, CLEC3B, GPC6, COLEC10, CLEC4C, CLEC9A, CSPG5, GPC4

Column: Image1.pdf-5-LGALS2
Caption: Click here for additional data file
Genes (40): MUC3A, PLXNB3, MBL2, PLXNA1, PLXNA2, MUC16, PLXNB2, MUC7, MUC1, LGALS7, LGALS9B, LGALS4, LGALS8, MUC22, MUC12, MUC8, MUC5AC, OVGP1, LGALS9, LGALS3, PLXDC1, MUC15, MUC2, MUC20, LMAN1, MUC13, PLXNB1, MUC5B, MUC19, MUC21, LGALS9C, PARM1, PLXNA4, LMAN1L, MUC6, PLXDC2, MUC4, PLXNA3, MUC17, MUCL1

Column: Image1.pdf-7-ADAMTSL2
Caption: Click here for additional data file
Genes (39): CST5, CSTB, CTSH, CELA3A, CST3, CST9L, BMP1, CSTL1, CTSC, CPAMD8, CELA3B, CPN2, CSTA, CTSE, CTSD, ASTL, CTSF, CST11, CST8, CELA2A, CST1, AMBP, CST7, ADAMTSL4, CTSB, CELA2B, CTSK, CST2, ADAMTSL5, CTSG, ADAMTSL3, CST4, CST6, CD109, CELA1, AGT, C17orf58, CST9, CTSA

Column: Image1.pdf-9-SERPINB2
Caption: Click here for additional data file
Genes (7): SERPINB4, SERPINB8, SERPINB9, SERPINB5, SERPINB6, SERPINB3, SERPINB7

Column: Image1.pdf-10-TIMP1
Caption: Click here for additional data file
Genes (38): AREG, BMP5, BMP10, TIMP4, CBLN3, BMP6, BRINP2, ANGPTL2, CBLN2, ANGPTL4, BMP8A, BMP3, TMPRSS15, C1QTNF9B, ARTN, BRINP3, ANGPT1, BTC, BMP2, BMP15, CBLN1, TIMP2, CBLN4, BDNF, ANGPTL6, ANGPTL7, ANGPTL3, ANGPT2, TLL2, ANGPTL5, BMP8B, BMP4, AMH, ANGPT4, TLL1, ANGPTL1, TIMP3, BMP7

Column: Image1.pdf-11-CCL20
Caption: Click here for additional data file
Genes (8): CCL25, CCL28, CCL26, CCL27, CCL22, CCL21, CCL23, CCL24

Column: Image1.pdf-12-FGF10
Caption: Click here for additional data file
Genes (13): FGF16, FGF2, FGF12, FGF11, FGF17, FGF20, FGF22, FGF14, FGF21, FGF23, FGF19, FGF13, FGF18

Column: Image1.pdf-13-TNFSF10
Caption: Click here for additional data file
Genes (38): WFIKKN1, WNT10A, VWC2L, WIF1, TNFSF13B, WNT9A, VEGFC, WNT3A, WNT2, WNT11, WNT9B, TNFSF12, TNFSF14, VEGFA, WFIKKN2, TNFSF15, VEGFB, WNT2B, WNT5A, TNFSF11, WNT8B, WNT5B, WNT7A, WNT8A, WNT1, WNT10B, TPO, WNT7B, TNFSF13, WNT6, WNT3, VWC2, WNT16, WNT4, TNFSF9, TNFSF18, TNFSF4, TNFSF8

Column: Table1.XLSX-Sheet1-Gene_Symbol
Caption: Click here for additional data file
Genes (1025): S100A7, SPOCK1, HTRA4, CRHBP, ITIH3, GPC3, ITIH2, SEMA5A, PLXNA3, ANXA8, MASP1, SERPIND1, WNT11, OPTC, CST8, CCN2, FREM2, PRG4, S100A1, CBLN3, VWA1, BMP3, PTN, ADAM28, GRIFIN, CTSS, ELSPBP1, CBLN4, WNT7B, MMP20, MEPE, EGFL6, F12, IL25, FGL1, MUC16, CHRDL1, ADAM21, COL5A3, BSPH1, SEMA4F, FGL2, INTS6L, OGFOD2, ANGPTL1, CPN2, IL11, NELL1, SEMA3G, P4HTM, ZP4, IL38, ANGPTL5, GPC5, FBLN5, PDGFC, CCL23, COL4A5, SEMA4G, CLEC11A, EGLN1, CST1, COL7A1, HMCN1, FBN3, CXCL11, F7, MMP1, TNFSF10, IGFBP7, IL26, ADAMTSL5, LGALS7, SERPINE1, ADAM22, HHIP, COL6A6, EGLN2, HAPLN1, COLQ, WNT10B, VTN, ADAM11, SPP1, VWA3A, BMP8B, LGALS9, VWC2, ISM1, LGALS3, TNFSF13B, TIMP4, THBS1, BGN, CXCL3, LTB, HGF, HABP2, SPOCK2, PPBP, GLDN, WIF1, CLEC4G, CLEC14A, SERPINA10, P3H1, SCUBE1, ANGPTL4, CTSO, WNT5A, TECTB, SFTPA1, VEGFD, COL8A1, BDNF, VWCE, NRG1, ZP1, CCL26, VEGFB, MATN1, TPO, POSTN, PCSK6, RSPO4, FRZB, RSPO1, SMOC1, C1QTNF5, THBS3, LAMB4, ARTN, TGM1, IL1B, GDF11, ADAMTS2, PLXNB2, SEMA4B, CCL20, LGALS1, INS-IGF2, PAMR1, SERPINB7, INSL3, EMCN, CCN6, ANXA4, COL28A1, CTSW, LRG1, SERPINB8, EPO, INHBA, CLCF1, COL20A1, COCH, TNC, VWA2, MMRN2, TGFBI, COL16A1, ABI3BP, PRL, VIT, FGF2, ANXA2, PLXNA2, PRG3, THPO, ADAMTS17, KCP, IL4, WNT3, CTSK, MMP10, PI3, NTF4, CILP, PF4, C1QL1, TGM3, IBSP, PXDN, MMP17, SFTA2, PAPPA, HCFC2, CPAMD8, FGF10, CLC, IFNA4, WFIKKN2, CX3CL1, OGFOD1, CRELD2, CLEC1B, CCL17, RSPO2, CCL8, F2, CLEC4F, COL5A1, COL6A1, AGT, MMP14, REG3G, SERPINB11, IGSF10, SEMA3D, MEGF6, FAM20C, SPAM1, FLT3LG, INHBC, INSL5, CLEC4E, C1QTNF9, S100A2, PSPN, CSF3, SERPINI1, MBL2, COL4A3, LOXL1, IL17D, EPYC, ELN, IGFBP6, PAPPA2, TCHH, EGFL8, MMP27, ADAMTS12, PLOD3, S100A7A, IGFBP5, SDC2, MUC20, INHBB, MMRN1, CTF1, CTSA, FNDC8, SERPINA12, ADAMTS13, TSPEAR, TGFB1, CRISPLD1, CSTL1, ANXA5, VEGFA, SERPINB13, ITIH1, S100A16, FCN2, ITLN2, COMP, MUC17, VWA5B1, THSD4, IFNA16, TNFSF13, ADAMTS9, EFEMP2, FGFBP3, CFC1, LGALS4, SLIT1, NCAN, TNFSF9, CXCL10, NPNT, CCL28, PRSS2, TGM4, IL36RN, CLEC3A, CD209, ANXA8L1, CBLN1, COL11A1, IL17A, SLIT2, COL10A1, FGF22, FBN2, ADAM32, CNTF, TNXB, CCL11, FAM20A, TNFSF4, FCN3, CRLF3, VWA5B2, TNFAIP6, LGI4, CSH2, PRSS3, S100A10, HPSE2, SHH, COL21A1, PLOD2, ANGPTL7, ADAM20, IL7, PRSS1, COL24A1, FNDC1, SERPINA5, LGALS8, CXCL9, ADAMTS8, LTBP4, DCN, COL18A1, GH2, NODAL, CLEC17A, PRG2, FGF12, FGF14, CLEC1A, ANXA1, LMAN1L, SERPINF1, GPC4, COL9A1, REG3A, BMP4, DMBT1, CSPG4, VWA3B, CD109, MFAP3, WNT2B, IFNG, IFNA17, FGF18, FGB, ADAMTSL1, FGF4, LAMA3, ADAMTS19, FBLN2, FGF1, CRELD1, SEMA3B, FGF5, CELA2B, COL4A1, COL22A1, MUC3A, HBEGF, EDIL3, ZP3, LAMB3, WNT9B, TNFSF12, HRG, THBS4, NID1, IL17F, AMELX, SERPINE3, S100A13, MFAP1, OGFOD3, OTOL1, BRINP2, CDCP2, FLG2, ADAMTS15, COL5A2, LGALS2, PRELP, MMP12, SERPINB5, PLXNC1, CST9, LGALS9B, PZP, MEGF10, SERPINA6, C1QL3, PF4V1, IL36G, C1QTNF6, MFAP2, GPC2, EDA, CRIPTO, BCAN, CCL7, HYAL4, FGF20, CSH1, SRPX, OIT3, SEMA7A, CTSD, CHRD, ADAMTS16, ADAMTSL4, CLEC2D, COL2A1, SFRP5, PCSK5, FREM1, SERPINA4, CCL25, AREG, IL6, CXCL8, SERPINA1, CLEC18C, PLOD1, SRGN, EMILIN2, NTNG1, LAMB2, THBS2, TMPRSS15, IL15, CCL4L2, PODNL1, IFNA7, ANGPT2, NID2, TGM6, MMP15, IL24, CCL24, CLEC12A, FREM3, KAZALD1, WNT9A, TGFA, EMILIN1, CCBE1, MUC5B, FASLG, OVGP1, VWDE, CCL4, IL37, GDF1, MUC4, TGM5, MATN4, OTOG, CXCL2, MUC21, LAMA5, IL36B, SERPINA3, IL19, WNT6, IFNA8, LEP, CCL5, INTS14, NGLY1, HAPLN4, PLAU, IL36A, HSPG2, CFC1B, ECM1, ITIH4, S100A9, PGF, S100A12, RELN, RPTN, ANGPTL3, MMP8, PLXNB3, COL25A1, CTSH, PLXDC1, ADAM9, WNT4, ADIPOQ, ADAM29, LAMA4, CTSC, C1QTNF4, GDF6, SEMA6B, FGF23, ITLN1, SERPINC1, S100A6, P4HA2, C1QA, INHA, ANXA6, WNT8B, C1QTNF3, HAPLN3, COL6A5, CHADL, CCL13, MUC8, LOX, SERPINB9, IL1RN, COL26A1, GDF7, CLEC2A, S100B, TSKU, MMP11, MUCL1, LAMC1, PXDNL, HTRA3, MXRA5, CTSV, ELFN1, MGP, TNR, IL5, CLEC4A, SERPINB1, CCL15, NGF, HMSD, IGFBPL1, S100A4, CCL27, TNFSF15, CCL4L1, ZP2, MASP2, ADAM17, ASPN, PLXDC2, CCL2, CXCL12, IL12B, ADAMTS20, IFNE, CCL3L3, FGF21, OGN, FCN1, FGG, CCN4, TGFB3, INS, ADAM33, CXCL5, IFNA1, COL17A1, CSTA, F13B, MMP24, GAS6, TIMP3, IFNA14, CTSL, IL18, SERPINB10, FAM20B, KERA, CCL16, ADAMTS1, ADAM15, LGI3, C1QTNF8, C1QTNF2, AMELY, SBSPON, SFTPB, MUC5AC, ADAMTSL2, SERPINA9, IGFBP4, LOXL2, EMID1, COL8A2, IL2, LGI1, FGA, TNFSF12-TNFSF13, SPARC, AMBP, COLEC12, EYS, SFRP1, NTNG2, BMP2, HMCN2, PCOLCE, LGALS13, MEGF8, COL3A1, CLEC6A, CLEC2B, LGALS16, SLPI, SFTPC, TINAG, S100Z, IFNA6, BGLAP, ADAM23, CST4, IL13, NTN5, MFAP5, ADAM30, IGF2, FN1, ZFP91, ANXA11, SEMA4D, F13A1, LAMC2, SERPINB6, GDF10, ADAMTS7, CLEC10A, SERPINE2, FNDC7, HAPLN2, CILP2, ANXA3, F10, MST1, VWA5A, BMP1, KNG1, LGALS9C, BMPER, ST14, MSTN, CELA3A, WNT1, ADAM10, NTN3, KY, COL27A1, ANGPTL2, EMILIN3, SEMA3A, CTSZ, NYX, IFNB1, C1QL2, FBLN7, IL17B, INSL6, MFAP4, NTN1, IL20, VWA7, ANXA9, COLEC11, LTBP3, FGFBP2, PDGFD, CXCL6, A2M, COL1A2, EBI3, HRNR, TNN, CLEC3B, LMAN1, ANXA7, CSTB, KITLG, CSF2, IGFBP3, CLEC18B, SERPINH1, FLG, ADAMTS10, TCHHL1, FGF11, SERPINB4, SNED1, ANXA13, TNFSF18, COL4A4, P3H3, CST11, AEBP1, MFGE8, SPON2, SERPINA2, CCL21, COL19A1, IFNK, TGM7, PLXNA4, PRSS12, TGFB2, ADAMTS4, GDF2, CCL3, LOXL3, VEGFC, DHH, COL4A2, RSPO3, MEP1A, HYAL2, GDNF, FGF16, SCUBE3, MMP28, WNT8A, ISM2, ZPLD1, ANGPT1, TLL2, C1QB, FSTL3, S100A8, EPGN, CTSB, CTHRC1, IL1A, DMP1, REG1A, C1QC, SERPINA7, WNT5B, EGFLAM, FSTL1, CLEC4M, SMOC2, MMP25, LGALSL, MUC19, FBN1, CRLF1, ADAMTS14, WNT16, REG1B, WNT10A, MMP19, C1QTNF7, CLEC2L, S100P, ELANE, MMP9, CRNN, ADAM2, TLL1, ADAMTS18, IGFALS, FGF19, SERPINB2, IGF1, LAMA2, ANXA10, IFNA13, CLEC20A, COL23A1, IHH, SPOCK3, SDC1, BMP10, FGF9, SFTPD, GDF3, CCL18, MUC13, LAMC3, MATN3, CLEC5A, SEMA3F, ADAMTS3, CXCL1, COL1A1, FST, CLEC19A, CCL1, GPC1, SEMA6D, SEMA5B, GREM1, C1QTNF9B, ADAM7, BMP8A, TINAGL1, IGFBP2, CLEC4D, MUC15, IFNW1, VWC2L, SEMA4C, MMP21, CLEC18A, SEMA6C, CCL19, MEGF9, BRINP3, MMP13, SFRP4, LPA, PLXNB1, TECTA, MEP1B, FGF17, TGM2, SEMA4A, MMP23B, VWF, CSHL1, SPARCL1, CXCL14, ADAM19, VCAN, C17orf58, IL22, ADAMTS6, MUC22, OSM, S100A3, ANOS1, SERPINB12, GH1, C1QL4, GDF15, IL16, IL34, EGF, CST5, CXCL13, IFNA5, ADAM8, HPX, REG4, C1QTNF1, AGRN, GDF5, CST7, IFNA21, OPRPN, S100G, SRPX2, HYAL3, GDF9, EREG, WNT7A, FRAS1, XCL2, CELA3B, WNT3A, LGI2, ANGPT4, TNFSF8, LEFTY1, PCOLCE2, NRG2, MMP2, SPON1, SEMA6A, FBLN1, EFEMP1, IFNA2, P4HA3, ELFN2, SEMA3C, ECM2, PLXNA1, COL11A2, CELA1, PLG, BMP15, AMH, SERPINA11, FGF13, SULF1, SVEP1, F9, MEGF11, BMP7, HGFAC, CLEC7A, CTSF, LTBP1, CRIM1, XCL1, SERPINB3, P4HA1, SDC4, PAPLN, CTSE, IMPG1, CST9L, ESM1, CTSG, WNT2, CST6, CELA2A, LOXL4, LUM, NDNF, PDGFB, ADAM12, LAMB1, A2ML1, CHRDL2, ADAMTSL3, FGF6, ASTL, ADAMTS5, FGF8, PLAT, S100A14, DPT, MUC1, FGF3, IMPG2, LGALS12, COL14A1, COL9A2, NTN4, SLIT3, TNFSF11, LIF, SERPINI2, FGFBP1, PDGFA, COL6A3, IL3, HCFC1, ITIH5, CCL14, PODN, CSPG5, MUC2, SULF2, S100A5, CST3, MMP16, MUC7, LAMA1, IL9, EGLN3, SDC3, PLXND1, BMP6, MUC12, TNF, MATN2, SFTPA2, AMBN, MDK, LGALS14, HPSE, POMZP3, CCN1, COL13A1, SFRP2, S100A11, PIK3IP1, COLEC10, BMP5, P3H2, MUC6, ADAM18, PARM1, CCL22, IL12A, COL15A1, NRTN, SERPING1, CBLN2, CRISPLD2, LTBP2, SCUBE2, BTC, LEFTY2, WFIKKN1, EGFL7, IL10, MMP3, CCN5, ANGPTL6, COL4A6, LTA, IFNA10, ADAMDEC1, IL17C, CLEC4C, CSF1, SERPINF2, TIMP1, NTF3, TIMP2, NELL2, SEMA3E, COL12A1, HTRA1, COL9A3, DSPP, NRG4, GPC6, CST2, HYAL1, MMP26, OMD, CLEC12B, FGF7, MMP7, IGFBP1, ITIH6, ACAN, COL6A2, TNFSF14, INHBE, CLEC9A, NRG3, IL23A, CHAD, FMOD

Column: fmolb-10-1200354.pdf-2-Characteristics
Genes (14): MMP17, AMBN, TGFBI, FREM2, CSPG5, IL12A, CLEC5A, HMCN2, TLL1, PRSS1, FGF23, ESM1, ANGPTL4, CXCL11
